Paper: PMC2717085
Gene lists read by software from the paper's tables and supplementary files (Rummagene). Names were converted to human gene symbols, whatever the organism studied; row order is not kept.

Column: 1471-2458-9-241-S1.doc-5-Q_N
Caption: Due to the sensitive nature of the study, a self-administrated structured questionnaire (Additional file **1**)  Additional file 1Questionnaire on the study entitled "Survey on Attitude and Behavior towards premarital sex among college students of Kathmandu Valley". The questionnaire includes various aspects of information regarding premarital sex  Click here for file
Genes (11): F3 F8 F2 F12 F5 ATP5PF F10 F11 F7 F9 MAMLD1
